Paper: PMC6507487
Source: Rummagene, which extracts columns of genes from supplementary tables. Genes are given as human symbols even where the study used another organism, and not in the table's order.

Column: ol-17-06-5572.nxml--Antibody; ol-17-06-5572.nxml--Unnamed_1
Caption: SOX2, respectively. Immune-positivities with detailed case distribution according to intensity score are presented in **Table III**  Expression frequencies of ABC transporters and stem cell markersProteinABCC2ABCC3ABCG2LGR5ALDH1SOX2
Genes (6): ABCC3 LGR5 ABCC2 ALDH1A1 ABCG2 SOX2
